Paper: PMC7225608
Gene lists read by software from the paper's tables and supplementary files (Rummagene). Names were converted to human gene symbols, whatever the organism studied; row order is not kept.

Column: Table_8.XLSX-Sheet1-Unnamed_1
Caption: yellow modules contained 59, 49, 20, 70, and 37 genes, respectively, (Figure 5E and **Supplementary Table S8**)  The module eigengenes of modules using WGCNA analysis  Click here for additional data file
Genes (36): ADGRF1 ANKRD37 BCL6 BHLHE40 BNIP3L CA2 CA9 CCNG2 CDK5R2 CREB3L3 DEPP1 DEPTOR DHRS9 DUSP1 GOLGA6L7 GOLGA7B GREP1 HKDC1 IL33 ITGA5 KCTD11 MMP1 MXD1 MXI1 NCKAP5 NDRG1 NPY4R PFKFB4 PIK3IP1 PNRC1 PPFIA4 TCAF2 TFF1 TMC8 TNS1 WFDC3

Column: Table_8.XLSX-Sheet1-Unnamed_3
Genes (39): ADM2 ALOXE3 ANGPT4 ASB2 ASNS ATP8B2 BMF CARS1 CREB5 ECM2 FGF21 GFPT2 GPAT3 GRB10 IL21R INHBE KIF21B KRT34 LAMC2 MMP10 MTHFD2 NUPR1 PCK2 PCSK9 PIP5KL1 PRSS1 PRSS2 PSPH SGPP2 SLC1A4 SLC2A6 SLC43A1 SLC6A9 SLC7A11 SPRR2D TMEM265 TNFRSF9 TRIB3 TUBE1

Column: Table_8.XLSX-Sheet1-Unnamed_5
Genes (14): ABHD14A-ACY1 AK8 CRYBG1 FUT3 HMGCS1 INSIG1 LPIN1 LYPD3 MSMO1 NEURL2 NFATC4 TCP11L2 TLR3 TP53INP2

Column: Table_8.XLSX-Sheet1-Unnamed_7
Genes (46): AIF1L ALPK2 APOBEC3A_B ARHGEF39 BIRC3 CDKN2B CHAC1 CLDN2 CTH CXCL8 CYLD CYP1A1 CYTH4 ESM1 ETS1 GABARAPL1 GPR37L1 GPX8 IL23A IL2RG IL32 IL6ST ITGAM ITGB8 MIOX MMP19 MMP24 NCOA7 NEURL3 NFKB2 OLR1 PLA2G4C PLAT PRSS35 RELB RHEBL1 SERPINB2 SESN2 SH2B3 SLC7A2 STC2 TMEM140 TMEM52B TNFAIP3 TRAF1 TRIM29

Column: Table_8.XLSX-Sheet1-Unnamed_9
Genes (25): ANK2 ANKRD22 APCDD1L BTG1 CHST15 CXCR2 DDIT4 FGF18 GDF15 HSPA8 INHBA JDP2 KLF4 MMP7 NAV3 NEDD9 PLA2G2F S100A3 SPRR1A TMEM150B TNIP1 UNC93A VEGFA YPEL5 ZSWIM4

Column: Table_5.XLSX-revised-Table_S5_22_most_SDE_mR-Unnamed_1
Caption: mRNAs in H. pylori-infected groups ≥ 1 with Q-value ≤ 0.001 (Figure 2E and **Supplementary Table S5**)  The most significantly differential expressed mRNAs following H. pylori 7.13 and 43504 infection  Click here for additional data file
Genes (21): ADM2 CHAC1 CTH CXCL8 CYP1A1 DDIT4 GPR37L1 IL32 INHBE LYPD3 MMP10 NDRG1 NUPR1 PLA2G4C RELB S100A3 SERPINB2 SGPP2 SLC7A11 TCP11L2 TNFRSF9

Column: Table_2.XLSX-SDE_mRNAs-Unnamed_1
Caption: We found that 298 mRNAs of these genes were altered following H. pylori infection (**Supplementary Table S2**)  The significantly differentially expressed mRNAs list following H. pylori 7.13 and 43504 infection  Click here for additional data file
Genes (219): ABHD14A-ACY1 ACVRL1 ADGRF1 ADM2 AIF1L AK8 AKR1B10 ALOXE3 ALPK2 AMIGO3 ANGPT4 ANGPTL4 ANK2 ANKRD22 ANKRD37 APCDD1L APOBEC3A_B AQP5 ARC ARHGEF39 ASB2 ASNS ATP8B2 B3GALT5 BCL6 BHLHE40 BIRC3 BMF BNIP3L BNIP5 BTG1 BTG4 C1orf226 C2orf78 CA2 CA9 CARS1 CCL3L1 CCN4 CCNG2 CCRL2 CDK5R2 CDKN2B CDRT4 CES1 CHAC1 CHRNA9 CHST15 CLDN2 CNTF COX6B2 CREB3L3 CREB5 CRYBG1 CTH CUZD1 CXCL8 CXCR2 CYLD CYP1A1 CYP26B1 CYTH4 DDIT4 DEPP1 DEPTOR DHRS9 DNAH8 DUOXA1 DUSP1 ECM2 ESM1 ETS1 FAM47E-STBD1 FER1L6 FGF18 FGF21 FLNC FUT3 FUT7 GABARAPL1 GDF15 GFPT2 GOLGA6L7 GOLGA7B GPAT3 GPR37L1 GPX8 GRB10 HKDC1 HMGCS1 HSPA8 IGIP IL21R IL23A IL2RG IL32 IL33 IL6ST INHBA INHBE INSIG1 ITGA5 ITGAM ITGB8 JDP2 KCTD11 KIF1A KIF21B KLF4 KRT34 KRT36 KRTAP2-3 LAMC2 LOC102723996 LOC112268437 LPIN1 LYPD3 MIOX MMP1 MMP10 MMP19 MMP24 MMP3 MMP7 MOB3C MSMO1 MTHFD2 MTMR7 MUC5AC MXD1 MXD3 MXI1 NAV3 NCKAP5 NCOA7 NDRG1 NEDD9 NEURL2 NEURL3 NFATC4 NFKB2 NPC1L1 NPHP3 NPIPA3 NPY4R NUPR1 OLR1 PCDHGA12 PCK2 PCSK9 PFKFB4 PIK3IP1 PIP5KL1 PLA2G2F PLA2G4C PLAT PNRC1 PPFIA4 PRSS1 PRSS2 PRSS35 PSPH PTPRO PYCR3 RASSF9 RELB RHEBL1 S100A3 SERPINB2 SERPIND1 SESN2 SGPP2 SH2B3 SHROOM2 SLC1A4 SLC2A6 SLC43A1 SLC5A5 SLC6A9 SLC7A11 SLC7A2 SPRR1A SPRR2D SPX SRMS STC2 STRA6 SULT1A3 TCAF2 TCP11L2 TFF1 TLR3 TLR6 TMC8 TMEM140 TMEM150B TMEM265 TMEM45A TMEM52B TMPRSS3 TNFAIP3 TNFRSF9 TNIP1 TNS1 TP53INP2 TRAF1 TREX1 TRIB3 TRIM29 TSC22D3 TUBAL3 TUBE1 UBD UNC93A VEGFA WFDC3 WNT3 YPEL5 ZSWIM4
